Paper: PMC4980626
Source: Rummagene, which extracts columns of genes from supplementary tables. Genes are given as human symbols even where the study used another organism, and not in the table's order.

Column: srep31054.nxml--Gene
Caption: As shown in **Table 1**  Primary information of selected SNPsFGFR1FGF2FGFR2FGF5FGF6FGF9FGF17
Genes (7): FGF17, FGF2, FGF5, FGF6, FGF9, FGFR1, FGFR2
